Source: Rummagene, which extracts columns of genes from supplementary tables. Genes are given as human symbols even where the study used another organism, and not in the table's order.

Genes (2079): AAAS, AARS1, AATF, ABCA2, ABCE1, ABCF2, ABHD17A, ABHD6, ABRACL, ACAA2, ACAD9, ACADL, ACKR3, ACOT13, ACOT7, ACP1, ACTB, ACTG1, ACTG2, ACTL6A, ACTL6B, ACTR1A, ACTR3, ACTR6, ACVR2A, ACVR2B, ADAM12, ADAMTS3, ADAMTS9, ADCYAP1, ADD1, ADD3, ADGRG1, ADGRL2, ADK, ADNP, ADSL, ADSS2, AFAP1, AFDN, AGPAT3, AGRN, AGT, AHCY, AHI1, AHSA1, AIFM1, AIMP1, AIMP2, AJAP1, AK1, AK2, AKAP12, AKAP6, AKAP9, AKIRIN2, AKR1A1, AKR1D1, ALCAM, ALDH18A1, ALDH9A1, ALDOC, ALG8, ALYREF, AMIGO2, ANAPC15, ANAPC7, ANK2, ANK3, ANKRD10, ANKRD11, ANKRD13A, ANLN, ANP32B, ANXA11, ANXA6, AP1AR, AP1S2, AP2M1, AP5M1, APBA2, APC, APLP2, APMAP, APOA1, APP, APTX, ARF6, ARFGAP3, ARFGEF1, ARFGEF3, ARG2, ARGLU1, ARHGAP11A, ARHGAP12, ARHGAP18, ARHGAP21, ARHGAP24, ARHGAP5, ARHGDIA, ARHGDIB, ARHGEF39, ARHGEF9, ARID1B, ARID3A, ARL3, ARL4C, ARL6IP1, ARL6IP5, ARL8A, ARMC1, ARPC1A, ARPC3, ARPP21, ARVCF, ASAP1, ASAP2, ASCC1, ASCL1, ASF1A, ASNS, ASPM, ATAD3A, ATAD5, ATF4, ATIC, ATL2, ATOX1, ATP11B, ATP1A1, ATP1B1, ATP1B3, ATP2A2, ATP2B4, ATP5F1B, ATP5F1C, ATP5F1D, ATP5MC2, ATP5ME, ATP5MF, ATP5MJ, ATP5PB, ATP5PF, ATP6AP1, ATP6AP2, ATP6V0A1, ATP6V0C, ATP6V0E2, ATP6V1A, ATP6V1D, ATP6V1E1, ATRX, AUP1, AURKA, AVP, AZIN1, B3GAT2, B3GNT2, BAMBI, BARX2, BASP1, BAZ1B, BAZ2B, BCAP29, BCAS2, BCL2, BCL2L1, BCL2L10, BHLHE22, BHLHE23, BICD1, BID, BIRC5, BLCAP, BLM, BLTP1, BMI1, BMP2, BMS1, BNIP3L, BORCS5, BPIFB2, BPIFB3, BPNT1, BRCA1, BRCA2, BRD1, BRD7, BRD8, BRI3, BRINP1, BRIX1, BROX, BRSK2, BSG, BSX, BTBD1, BTBD17, BTBD3, BTBD8, BTF3, BTG1, BTG2, BUB1, BUB1B, BUB3, BUD23, BYSL, BZW1, BZW2, C15orf61, C1D, C1GALT1, C1QBP, C1QTNF12, C1QTNF4, C3orf70, C9orf78, CA9, CAB39, CABP1, CACNA1G, CACNA2D1, CACNG4, CADM2, CALB2, CALD1, CALM1, CALM2, CALML4, CALR, CAMSAP1, CAMSAP2, CANT1, CANX, CAPN10, CAPZA1, CAPZA2, CARHSP1, CARS1, CARS2, CASC3, CASP3, CASP8AP2, CAT, CAVIN4, CBLN1, CBX1, CBX4, CBY1, CCDC12, CCDC137, CCDC25, CCDC40, CCDC66, CCDC80, CCDC86, CCDC88A, CCDC91, CCDC92, CCN1, CCN2, CCNB2, CCND1, CCND2, CCNF, CCNG2, CCSER2, CCT2, CCT5, CCT6A, CCT7, CCT8, CD151, CD164, CD24, CD47, CD81, CD99, CDC20, CDC25B, CDC34, CDC42, CDC42BPB, CDC42EP4, CDC50A, CDC5L, CDC6, CDCA3, CDCA7L, CDH2, CDH20, CDK1, CDK6, CDKN1B, CDO1, CDR2, CDV3, CEBPZ, CENPA, CENPE, CENPF, CENPT, CENPW, CENPX, CEP131, CEP170, CERCAM, CETN1, CFAP20, CFAP410, CFDP1, CFL2, CGNL1, CHAC1, CHAF1A, CHCHD3, CHCHD4, CHD5, CHD7, CHERP, CHGA, CHL1, CHMP5, CHODL, CHRD, CHRDL1, CHST1, CHST15, CHTF8, CHURC1, CIAO1, CIAPIN1, CIB1, CINP, CIRBP, CITED4, CKAP2, CKAP4, CLASP1, CLDN1, CLEC19A, CLK4, CLMP, CLNS1A, CLPX, CLSPN, CLSTN1, CLTA, CLTB, CLUH, CLVS2, CMIP, CMSS1, CMTM8, CNDP2, CNMD, CNOT11, CNOT7, CNOT9, CNPY3, CNR1, CNRIP1, CNTN2, COA5, COL13A1, COL4A1, COL5A1, COL9A1, COLEC12, COMMD3, COMMD4, COPB2, COPG1, COPS3, CORO1C, COTL1, COX15, COX5A, COX6C, COX7A2, COX7B, CPE, CPLANE2, CPNE2, CPNE4, CPSF4, CPSF6, CRACD, CREB1, CREB3L2, CRELD2, CRYBB2, CRYZ, CSDC2, CSDE1, CSE1L, CSNK1A1L, CSNK1E, CSNK1G1, CSNK2A1, CSNK2A2, CSRP1, CSTF2, CTBP1, CTBP2, CTCFL, CTDSPL, CTNNB1, CTPS1, CTSD, CTSV, CTSZ, CTU2, CUEDC2, CUTC, CWC27, CXCR4, CXXC5, CYB5A, CYB5R2, CYB5R3, CYCS, CYP51A1, CYRIA, DAAM1, DACH1, DAG1, DARS1, DBI, DBNDD1, DBX1, DBX2, DCBLD2, DCK, DCLK1, DCPS, DCX, DCXR, DDR1, DDRGK1, DDT, DDX1, DDX10, DDX11, DDX17, DDX18, DDX19B, DDX23, DDX24, DDX27, DDX31, DDX46, DDX5, DDX54, DECR2, DEK, DENND2A, DGUOK, DHFR, DHODH, DHRS7, DHX29, DHX36, DHX37, DHX38, DISP1, DIXDC1, DKC1, DKK3, DLGAP4, DLGAP5, DLL1, DMD, DNAAF9, DNAJA1, DNAJA2, DNAJA4, DNAJB2, DNAJC1, DNAJC10, DNAJC19, DNAJC2, DNAJC5, DNAJC6, DNAJC9, DNASE2B, DNPEP, DPCD, DPM1, DPYSL2, DPYSL3, DPYSL4, DRAXIN, DRG1, DRG2, DSCC1, DSN1, DST, DSTN, DTYMK, DUSP1, DUSP10, DUSP14, DUSP23, DUT, DYNC1H1, DYNC1I1, DYNC1LI1, DYNLL1, DYNLRB1, DYNLT1, E2F1, EBF2, EBF3, EBNA1BP2, ECHDC3, ECI1, EEF1A1, EEF1A2, EEF2, EFNB1, EFTUD2, EGLN1, EHBP1, EI24, EIF1AY, EIF2B1, EIF2B2, EIF2B3, EIF2B4, EIF2S1, EIF2S2, EIF3A, EIF3B, EIF3D, EIF3G, EIF3H, EIF3J, EIF3L, EIF3M, EIF4A2, EIF4A3, EIF4B, EIF4E, EIF4EBP1, EIF4G2, EIF4H, EIF5A2, ELAVL2, ELAVL4, ELMO1, ELOC, ELOF1, ELOVL5, ELP1, ELP3, EMB, EMC6, EMG1, EMX2, EN1, ENO1, ENOPH1, ENY2, EPB41, EPCAM, EPHA7, EPHB1, EPRS1, ERC1, ERCC6L2, ERGIC2, ERH, ERI1, ERLIN2, ERMN, ERP29, ESCO2, ESD, ESF1, ETF1, ETV5, EXOC1, EXOC5, EXOC7, EXOSC1, EXOSC2, EXOSC3, EXOSC7, EXOSC9, EZR, FAAH2, FAAP24, FABP5, FABP6, FABP7, FAHD2A, FAM107B, FAM133B, FAM163B, FAM174C, FAM177A1, FAM53A, FAM89A, FANCC, FANCL, FARP1, FARSA, FARSB, FASN, FASTKD2, FASTKD4, FBLN1, FBRSL1, FBXL16, FBXL2, FBXO5, FBXO9, FBXW7, FCF1, FDPS, FEN1, FERMT2, FEZ1, FGF10, FGF13, FGFR1, FGFR2, FGFR3, FGFRL1, FHL2, FHL3, FHOD3, FIBIN, FIGNL1, FKBP3, FKBP4, FKBP8, FMC1, FNBP1, FNBP1L, FOS, FOXA1, FOXA2, FOXP2, FRZB, FSCN1, FST, FSTL1, FSTL4, FTH1, FTSJ3, FUBP1, FUBP3, FUNDC1, FUS, FXR1, FXYD6, FZD3, FZD4, G2E3, GABARAPL1, GABARAPL2, GABPB2, GABRG2, GADD45A, GADD45B, GADD45G, GAL, GALNT1, GALNT3, GALNT6, GALNT9, GAP43, GAPDH, GCAT, GCC2, GCLM, GCNT1, GDI2, GEMIN4, GEMIN6, GET1, GFRA1, GHITM, GINS1, GIT1, GJA1, GLB1L2, GLCCI1, GLDC, GLG1, GLI3, GLO1, GLRX5, GLS, GMNN, GMPPB, GMPS, GNAI2, GNAI3, GNAQ, GNB1, GNG13, GNG2, GNL2, GNL3, GNPTAB, GOLGA3, GOLGA4, GOLIM4, GOT1, GPATCH4, GPC1, GPC4, GPI, GPM6A, GPM6B, GPN3, GPR37, GPR85, GPX4, GRB10, GREB1, GREB1L, GRIA2, GRK3, GRM3, GRP, GRPEL1, GRSF1, GSC, GSE1, GSK3B, GSN, GSPT2, GSR, GSTO1, GTF2H3, GTF2H5, GTF3A, GTF3C5, GTPBP10, GTPBP4, GTSE1, GXYLT2, H2AZ1, H2AZ2, H3-3B, H3-5, HADH, HADHA, HADHB, HAUS1, HAUS3, HAUS6, HCRT, HDAC1, HDAC2, HDAC7, HDGF, HDGFL2, HDGFL3, HECTD4, HELLS, HELZ, HERC2, HES1, HES4, HES5, HIKESHI, HIRA, HK1, HM13, HMBS, HMGB1, HMGB2, HMGB3, HMGCR, HMGN4, HMMR, HNRNPA1, HNRNPA2B1, HNRNPAB, HNRNPD, HNRNPDL, HNRNPH2, HNRNPH3, HNRNPM, HNRNPU, HOOK3, HPCAL1, HPF1, HS6ST1, HSBP1, HSD17B10, HSD17B12, HSP90AA1, HSP90AB1, HSP90B1, HSPA4, HSPA5, HSPA8, HSPA9, HSPD1, HSPE1, HSPH1, HTD2, HTRA1, HTRA2, HYOU1, HYPK, IAH1, IBA57, ID1, ID2, ID3, ID4, IDH2, IFITM3, IFT20, IGF1R, IGF2BP3, IGF2R, IGFBP2, IGFBP7, IGSF21, IK, ILF3, ILKAP, IMMT, IMP4, IMPDH2, INCENP, INSIG1, INTS6, IPO5, IPO7, IPO9, IREB2, ISCA2, ISL1, ISLR2, ITFG1, ITGB1, ITM2A, ITM2C, ITPK1, JAG2, JAKMIP2, JAM3, JPT1, JUN, JUP, KANK1, KARS1, KATNBL1, KCNAB1, KCNB1, KCNH6, KCNIP4, KDELR2, KDM7A, KIAA1671, KIDINS220, KIF11, KIF15, KIF16B, KIF18B, KIF1A, KIF1B, KIF21A, KIF21B, KIF23, KIF2A, KIF2C, KIF4A, KIF5A, KIF5C, KIFAP3, KLF6, KLF7, KLHDC4, KLHL15, KLHL36, KLHL9, KMT2C, KNSTRN, KPNA2, KPNA3, KPNA4, KPNB1, KRT19, KRT20, L3MBTL2, LAMB1, LAMP1, LAMP2, LAMP5, LAMTOR3, LAP3, LAPTM4A, LASP1, LBH, LDHA, LDHB, LEPROT, LETM1, LFNG, LGMN, LHFPL6, LIMD1, LIMD2, LIN28A, LIN28B, LIN7C, LLPH, LMAN1, LMAN2, LMBR1, LMNB2, LMO1, LMO3, LMX1B, LONP1, LPAR1, LPAR2, LPCAT3, LPGAT1, LRCH2, LRP11, LRPAP1, LRPPRC, LRRN1, LSAMP, LSG1, LSM12, LSM14A, LSM4, LSM6, LTBP1, LTF, LTN1, LUC7L2, LUC7L3, LYAR, MACF1, MACO1, MACROH2A1, MACROH2A2, MAD1L1, MAD2L1, MAFB, MAGI1, MAIP1, MAK16, MAN2A2, MANF, MAP1A, MAP1B, MAP2, MAP2K3, MAP2K5, MAP4K4, MAP6, MAP7D2, MAP7D3, MAPK10, MAPK6, MAPRE1, MAPRE2, MAPT, MARCKS, MARCKSL1, MBD3, MBD4, MBIP, MBNL3, MCF2L, MCF2L2, MCL1, MCM2, MCM3, MCM4, MCM5, MCM6, MCMBP, MCRS1, MCTS1, MDH1, MDH2, MDK, MDN1, MEAF6, MED10, MED21, MED27, MED8, MELK, METAP2, METRNL, METTL23, METTL24, METTL2A, MEX3A, MFAP1, MFAP2, MFGE8, MFSD2A, MGAT5, MGRN1, MICOS13, MICU3, MID1, MID1IP1, MIF, MIMS2, MINDY3, MIPEP, MIPOL1, MIS18BP1, MLF2, MLX, MMD, MMD2, MOCS2, MPHOSPH10, MRE11, MRNIP, MRPL1, MRPL12, MRPL14, MRPL15, MRPL17, MRPL19, MRPL2, MRPL21, MRPL24, MRPL27, MRPL28, MRPL32, MRPL37, MRPL38, MRPL40, MRPL44, MRPL45, MRPL51, MRPL57, MRPL9, MRPS11, MRPS12, MRPS22, MRPS23, MRPS27, MRPS34, MRPS5, MRTO4, MSANTD3, MSH2, MSH6, MSMO1, MSN, MSTO1, MT-ATP6, MT-CO1, MT-CO2, MT-CO3, MT-ND1, MT-ND2, MT-ND3, MT-ND4, MT-ND5, MT-ND6, MTAP, MTHFD1, MTHFSD, MTMR8, MTO1, MTPN, MTREX, MTSS1, MTX2, MUL1, MUTYH, MVD, MXRA7, MYBBP1A, MYCBP2, MYDGF, MYG1, MYH9, MYL12A, MYL9, MYLK, MYO6, MYT1, MYT1L, NAA15, NAA40, NAE1, NANOS1, NAPB, NASP, NAT10, NAV3, NBEA, NCALD, NCAM1, NCAN, NCAPD2, NCAPH, NCAPH2, NCBP2, NCDN, NCK2, NCKAP5, NCOA7, NCOR2, NCS1, NDC80, NDE1, NDNF, NDUFA12, NDUFA13, NDUFAF1, NDUFB10, NDUFB5, NEBL, NECAB3, NEFL, NEK1, NEK6, NELFA, NELFCD, NELL2, NEMF, NENF, NEO1, NETO2, NEUROD4, NF2, NFASC, NFKBIZ, NHERF1, NHLH1, NHP2, NIF3L1, NIFK, NIN, NIP7, NIPA1, NIPSNAP2, NKAIN2, NKAIN3, NKAIN4, NKIRAS2, NKX2-1, NKX2-2, NKX2-4, NKX6-1, NKX6-2, NLN, NMRK2, NOB1, NOC2L, NOC4L, NOL10, NOL11, NOL7, NOL8, NOL9, NOLC1, NONO, NOP14, NOP53, NOP56, NOP58, NOTCH1, NOTCH2, NOTO, NOVA1, NPC2, NPEPL1, NPM3, NPR3, NPY, NR2E1, NR2F2, NR5A1, NRBP1, NREP, NRG4, NRIP1, NRN1, NRN1L, NRSN1, NRXN1, NSA2, NSG1, NSG2, NSMCE3, NT5DC1, NT5DC2, NTM, NTMT1, NTNG1, NUAK1, NUCKS1, NUCLEOLIN, NUDC, NUDT1, NUDT16L1, NUF2, NUFIP1, NUP153, NUP35, NUP37, NUP43, NUP58, NUP85, NUP88, NUP93, NUS1, NUSAP1, NUTF2, OAF, OAZ2, OGFRL1, OLA1, OLFM1, OLFML3, OLIG2, ONECUT1, OPTC, ORC4, ORC6, OSBPL5, OSBPL8, OST4, OTP, OTUB1, OTUD6B, OTX1, OTX2, OXR1, OXT, P4HA1, P4HB, PAICS, PAK1, PAK1IP1, PAK3, PALD1, PALM, PAPOLA, PARD3B, PARD6G, PARK7, PARP1, PARS2, PAX6, PBK, PCBD1, PCBP4, PCDH9, PCDHGA2, PCMT1, PCNA, PCNT, PCSK5, PDAP1, PDCD4, PDE10A, PDE6D, PDE6G, PDHA1, PDIA3, PDIA4, PDIA5, PDIA6, PDZD11, PELI1, PENK, PES1, PEX10, PEX16, PFDN4, PFDN5, PFKP, PFN2, PGAM1, PGD, PGRMC1, PHACTR1, PHACTR3, PHB1, PHF14, PHF5A, PHF6, PHIP, PHLDA2, PHLDB2, PHPT1, PHYHIPL, PIGBOS1, PIGS, PIK3R5, PIM1, PISD, PITX2, PKIA, PKIB, PKM, PKP4, PLCB4, PLCG1, PLEKHO1, PLIN4, PLK1, PLK3, PLS3, PMP22, PMPCB, PNN, PNO1, PNRC1, PNRC2, PODXL, POFUT1, POLA1, POLE, POLE3, POLR1C, POLR1D, POLR1E, POLR1F, POLR2C, POLR2E, POLR2H, POLR2L, POLR3B, POMC, POSTN, POU3F4, PPA1, PPCS, PPDPF, PPFIA1, PPFIBP1, PPIB, PPID, PPIF, PPIG, PPIL1, PPIL4, PPM1E, PPM1G, PPP1R17, PPP1R9B, PPP2R5A, PPP2R5C, PPP3R1, PPP4R2, PRCP, PRDX1, PRDX3, PRDX4, PRDX6, PRELID1, PRELID3A, PRKAG2, PRMT3, PROX1, PRPF19, PRPF3, PRPF38A, PRPF40A, PRPF8, PRTG, PSAT1, PSIP1, PSMA3, PSMA4, PSMA5, PSMA7, PSMB4, PSMB6, PSMB7, PSMC1, PSMC2, PSMC3, PSMC3IP, PSMC5, PSMD1, PSMD10, PSMD12, PSMD13, PSMD14, PSMD2, PSMD3, PSMD4, PSMD6, PSMD7, PSME3IP1, PSMG3, PSMG4, PTBP1, PTCD3, PTGES2, PTN, PTP4A1, PTPN2, PTPN21, PTPRG, PTPRN, PTPRN2, PTPRO, PTPRZ1, PTS, PTTG1IP, PUM1, PUM2, PUM3, PUS7, PWP1, PWWP2A, PXYLP1, PYCR1, QKI, QTRT2, R3HDM2, RAB11B, RAB1A, RAB26, RAB2A, RAB34, RAB35, RAB5A, RAB6A, RAB7A, RAB8A, RABEP1, RABIF, RAC3, RACGAP1, RACK1, RAD18, RAD21, RAD23A, RAD51, RAD52, RALBP1, RALGAPA1, RAN, RANBP1, RANGAP1, RAPGEF1, RARS1, RASA3, RASD1, RASGEF1B, RASL11B, RASSF2, RAX, RBBP4, RBFOX2, RBM14, RBM17, RBM19, RBM22, RBM24, RBM38, RBM5, RBP5, RCBTB1, RCHY1, RDH5, RDX, REEP1, REEP3, REEP5, RERE, RERGL, REV3L, REXO2, RFC1, RFC2, RFC4, RFC5, RFXAP, RGN, RGS3, RGS7BP, RHOA, RHOB, RHOQ, RHOU, RIF1, RIMS2, RIOX1, RND3, RNF111, RNF20, RNH1, ROBO1, ROCK1, ROMO1, RPA1, RPA3, RPA4, RPAP3, RPF1, RPL10A, RPL11, RPL13, RPL15, RPL17, RPL19, RPL22, RPL22L1, RPL23A, RPL27, RPL29, RPL3, RPL30, RPL34, RPL35A, RPL36, RPL36AL, RPL37, RPL37A, RPL38, RPL39, RPL4, RPL6, RPL7, RPL7A, RPL7L1, RPLP1, RPLP2, RPN1, RPN2, RPRM, RPS12, RPS15, RPS15A, RPS16, RPS17, RPS19, RPS2, RPS20, RPS21, RPS26, RPS27A, RPS28, RPS3A, RPS4X, RPS6, RPS8, RPSA2, RRM1, RRP15, RRP1B, RRP7A, RRP9, RRS1, RSBN1L, RSL1D1, RSL24D1, RSPO2, RSRP1, RTF2, RTN1, RTN4, RTRAF, RUFY1, RUNX1T1, RUSC2, RUVBL1, RUVBL2, S100A6, SACS, SALL1, SALL4, SAMD12, SAMM50, SAMTOR, SAP30, SAR1A, SAT1, SCAF11, SCAMP2, SCAMP5, SCD, SCD5, SCG2, SCG3, SCG5, SCN2A, SCN3A, SCN3B, SCN8A, SCN9A, SCRN1, SDC2, SDC3, SDC4, SDCBP, SDHA, SDK1, SEC13, SEC14L1, SEC31A, SEC62, SEH1L, SELENOK, SELENOT, SEMA3F, SEPHS1, SERBP1, SERINC1, SERP1, SERPINH1, SERPINI1, SESTD1, SET, SETBP1, SETD6, SF3A1, SF3A2, SF3A3, SF3B3, SF3B5, SFPQ, SFRP1, SFRP2, SFT2D1, SGO1, SH3BP5, SH3GLB1, SHH, SHISA2, SHTN1, SIGMAR1, SIK1, SIKE1, SIM1, SINHCAF, SIPA1L2, SIX3, SIX6, SKA2, SKA3, SKI, SKIC2, SKP1, SKP2, SLBP, SLC12A2, SLC14A1, SLC16A1, SLC18B1, SLC1A4, SLC24A2, SLC25A15, SLC25A17, SLC25A20, SLC25A39, SLC25A4, SLC25A5, SLC31A1, SLC35B1, SLC35E2B, SLC35E3, SLC38A2, SLC39A10, SLC39A11, SLC39A6, SLC43A2, SLC4A7, SLC5A6, SLC6A2, SLC7A3, SLIRP, SLIT2, SLIT3, SLK, SLX9, SMAD1, SMAP1, SMARCA2, SMARCA4, SMARCA5, SMARCC1, SMARCE1, SMC2, SMC3, SMC4, SMC5, SMG6, SMO, SMOC1, SMU1, SMYD2, SNAP25, SNAP29, SNAP91, SNCG, SNRNP27, SNRNP40, SNRPB2, SNRPD1, SNRPD3, SNRPE, SNRPF, SNRPG, SNRPN, SNU13, SNUPN, SNX1, SNX3, SOBP, SOD1, SORBS2, SOX1, SOX2, SOX21, SOX4, SOX5, SOX8, SOX9, SP5, SPAG9, SPARC, SPATS2, SPC25, SPHKAP, SPOCK1, SPON1, SPOUT1, SPPL2A, SPPL2B, SPRYD7, SPSB4, SPTAN1, SPTBN1, SRGAP1, SRM, SRP14, SRP72, SRPK1, SRPRA, SRRM1, SRRM3, SRSF11, SRSF2, SRSF3, SRSF4, SRSF5, SRSF6, SRSF7, SS18, SSB, SSBP3, SSR1, SSR2, SSR3, SSRP1, SST, ST13, ST18, ST3GAL4, ST6GALNAC2, STAU2, STK26, STK32C, STMN1, STMN2, STMN3, STMN4, STMP1, STOM, STOML1, STOML2, STOX2, STRA6, STX7, STXBP1, STXBP3, SUB1, SUCLA2, SULF1, SUMO1, SUMO3, SUN1, SURF6, SV2B, SYF2, SYNE1, SYNE2, SYNM, SYNPR, SYT1, SYT11, SYT4, TACC3, TAF15, TAGAP, TAGLN, TAGLN3, TALDO1, TARDBP, TARS1, TAX1BP1, TAX1BP3, TBC1D7, TBC1D8, TBCA, TBL1X, TBL2, TCERG1, TCF12, TCF25, TCF7L2, TCOF1, TCP1, TCTN3, TEAD1, TENM1, TENM2, TENM3, TERF1, TEX10, TFAM, TFDP1, TFDP2, TFG, TGFB2, TGFB3, TGS1, THBS1, THBS4, THOC1, THOC5, THOP1, THRAP3, TIAL1, TICRR, TIMM10, TIMM13, TIMM17A, TIMM22, TIMM44, TIMM50, TIMM8A, TIMP3, TIPARP, TIPE1, TIPIN, TJP2, TK1, TKT, TLE4, TLN2, TM7SF2, TMED1, TMED10, TMED2, TMEFF2, TMEM101, TMEM115, TMEM123, TMEM132A, TMEM141, TMEM163, TMEM167A, TMEM183A, TMEM208, TMEM258, TMEM35A, TMEM59, TMEM63B, TMEM63C, TMEM70, TMOD2, TMPO, TMSB15B, TMSB4X, TMX3, TNFRSF19, TNFRSF6B, TNFSF10, TNNC1, TOM1L2, TOMM20, TOMM6, TOMM7, TOP2A, TOX, TOX2, TOX3, TP53INP1, TPI1, TPK1, TPM1, TPM3, TPM4, TPMT, TPP1, TPRG1L, TPT1, TPX2, TRABD2B, TRAIP, TRAP1, TRAPPC3L, TRIB2, TRIM24, TRIM71, TRIM9, TRIO, TRIP11, TRIP12, TRIP13, TRMT1L, TRNT1, TRRAP, TSN, TSPAN13, TSPAN3, TSPAN6, TSPO, TSSC4, TTC27, TTF1, TTK, TTLL1, TTLL12, TTR, TTYH2, TUBA1A, TUBA1B, TUBA1C, TUBA3E, TUBB, TUBB2B, TUBB4B, TUBB6, TUBG1, TUT4, TUT7, TWF1, TWNK, TWSG1, TXLNA, TXN, TXN2, TXNDC17, TXNDC5, TXNIP, TXNRD3, U2AF1, UACA, UBA2, UBA52, UBB, UBC, UBE2B, UBE2C, UBE2D1, UBE2E1, UBE2E2, UBE2G1, UBE2H, UBE2QL1, UBE2V2, UBL3, UBN1, UCHL5, UGDH, UHRF1, UMPS, UNG, UPF1, UQCC5, UQCR11, UQCRFS1, URM1, UROD, USP1, USP10, USP14, USP15, USP16, USP44, UTP11, UTP15, UTP18, UTP3, UTP4, UTP6, UTRN, VAPB, VAX1, VBP1, VCAN, VCP, VDAC1, VDAC2, VEGFD, VIM, VPS26A, VPS26B, VPS26C, VRK1, VSTM2L, VTI1B, VTN, WASL, WBP1, WDHD1, WDR12, WDR18, WDR3, WDR36, WDR43, WDR5, WDR53, WDR55, WDR74, WDR75, WDR76, WDR77, WDR89, WEE1, WFDC1, WLS, WNT4, WNT5A, WSB1, XBP1, XPA, XPO7, XPR1, XRCC6, XRN2, YAF2, YBX1, YBX3, YJU2, YME1L1, YPEL1, YPEL2, YPEL5, YTHDC1, YWHAG, YWHAH, YWHAQ, YWHAZ, ZBTB14, ZC3H12C, ZC3H13, ZC3H15, ZCCHC10, ZCCHC13, ZDHHC17, ZEB1, ZEB2, ZFAND2A, ZFAND2B, ZFAND3, ZFAND6, ZFHX3, ZFHX4, ZMYND11, ZNF423, ZNF821, ZNHIT3
Column: NIHMS1772774-supplement-4.xlsx-TableS3-HH13_15-gene
Caption: 3C. A fourth progenitor cluster (C8HH13–16), which expresses SIX6, RAX, and FGF10 (Figure 3B; **Table S3**)

Paper: PMC8918062 (part 3 of 3)
